Paper: PMC3990722
Gene lists read by software from the paper's tables and supplementary files (Rummagene). Names were converted to human gene symbols, whatever the organism studied; row order is not kept.

Column: pone.0095604.s001.xlsx-NAFLD_genes-Table_S1_List_of_genes_associated_with_NAFLD
Caption: were selected, thereby lowering the number of genes implicated in NAFLD to 70 (see **Table S1**)  List of genes known to be associated with NAFLD. (XLSX)  Click here for additional data file
Genes (70): ACE ADIPOQ ADIPOR1 ADIPOR2 AGTR1 APLN APOA1 APOB APOC3 APOE CCL2 CCL3 CD40 CHIT1 CRP CXCL8 CYP1A2 CYP2A6 CYP2B6 CYP2C19 CYP2C9 CYP2D6 CYP2E1 CYP3A4 DGAT2 DPP4 FABP1 FABP4 FAS FDFT1 FGF21 GCKR GHRL GPLD1 HFE HMOX1 ICAM1 IGF1 IGFBP3 IL1A IL6 KLF6 LEPR LUM MTTP NAMPT NOS2 NPC1L1 NPY NR1I2 PEMT PLIN2 PNPLA3 PPARA PPARG PPARGC1A PTEN RBP4 RDH5 RETN RGN SCD SOD1 SREBF1 SREBF2 STAT3 TIMP1 TLR4 TNF UCP2
